Gene lists read by software from the paper's tables and supplementary files (Rummagene). Names were converted to human gene symbols, whatever the organism studied; row order is not kept.

Genes (9): ACTB, CCN2, COL3A1, IL13RA2, IL1A, MMP3, SERPINE1, THBS1, THBS2
Column: pone.0122409.s001.docx-0-Gene
Caption: City, USA. Gene specific TaqMan primer assays purchased from Applied Biosystems are indicated in **S1 Table**  List of TaqMan Gene Expression Assay IDs.(DOCX)  Click here for additional data file

Paper: PMC4399875
